Source: Rummagene, which extracts columns of genes from supplementary tables. Genes are given as human symbols even where the study used another organism, and not in the table's order.

Genes (6): BMAL2 CD44 GAPDH NANOG SERPINE1 SOX2
Column: mmc1.pdf-0-Gene

Paper: PMC13573702
